Paper: PMC5656562
Source: Rummagene, which extracts columns of genes from supplementary tables. Genes are given as human symbols even where the study used another organism, and not in the table's order.

Column: NIHMS856822-supplement-1.docx-0-Gene
Caption: clean-up specific to the group of participants and SNPs of the current analysis (see **supplementary information**)
Genes (32): ABCB1, ABCC2, ABCG2, COMT, CYP1A1, CYP1A2, CYP2A6, CYP2B6, CYP2C19, CYP2C8, CYP2C9, CYP2D6, CYP2E1, CYP3A4, CYP3A5, DPYD, GSTM1, GSTP1, NAT1, NAT2, SLC15A2, SLC22A1, SLC22A2, SLCO1B1, SLCO1B3, SLCO2B1, SULT1A1, TPMT, UGT1A1, UGT2B15, UGT2B7, VKORC1
